Source: Rummagene, which extracts columns of genes from supplementary tables. Genes are given as human symbols even where the study used another organism, and not in the table's order.

Genes (209): ZNF445, ADI1, INTS5, ITPR3, BTAF1, KLHL24, PDK2, KRABD4, RAVER1, IL16, RAB11A, ZNF185, HLA-G, NEDD9, ZNF805, TREML1, DDX5, MAT2B, RIOK2, TSC22D3, RPS27, NOL4L, BCL7A, PRUNE1, ZNF624, TAF7, TMSB10, SLC9B2, NBN, EIF3J, SF3B4, COLQ, MYO1F, PRR13, MMADHC, RGS16, SACM1L, HMGA1, GOLT1B, CALM1, EEF1A1, ZNF675, PITPNM1, CTR9, ZNF92, DPYSL2, TMSB4X, BNIP2, XPNPEP3, COPS7B, PPP2CA, C19orf47, ZNF365, ZBTB4, HMGN1, CIB1, RNF167, KLHL11, ZFPL1, POMGNT2, DPH1, NUP188, HLA-C, SNRK, REXO1, PPP1R2, DUSP7, HMGN3, HLA-B, C5orf22, RAP1B, ZNF268, FLNB, DYNLT3, EPS15L1, MRPS22, HIF1AN, MAT2A, RHBDF2, RNF26, PLXDC1, TMEM214, RPS23, MED1, RPS20, TACC3, CCNF, LZTS1, MCUB, AP1AR, ZC3H11A, TP53, TULP4, HSD17B7, RBM22, H3-3A, PTPN1, RAB5B, CD164, RASSF3, PRKAB1, ISCA1, PLAC8, DUT, PIP5K1C, ERGIC2, MBTPS2, FBXL3, CD47, ELMO2, RPS12, AK3, EIF4A2, HLA-F, F8, BCL9, ASF1A, ATP2A3, NF1, TWF1, EML3, IRF2, SAMD10, HIPK2, RAB2B, RPL37A, CNKSR1, ACTR2, PLEKHM2, RSAD1, UNC45A, PLA2G4B, POU6F1, USP20, PLEKHB1, C11orf58, DCAF16, POU2F1, NABP2, ATL3, CORO1A, B4GALT1, LY75-CD302, ABO, EOLA1, RPL15, PPRC1, HMGB2, HDAC5, CALM2, ALMS1, UXS1, TMEM164, SHFL, CD3G, TNFAIP8, BUD13, XRN1, TMEM123, BCL9L, NFX1, E2F4, RGS1, EIPR1, ZBTB39, MPIG6B, LDHB, UQCRFS1, OAZ1, PTPN2, PDCD6, NAP1L4, ZNF525, PTPN22, ASTE1, SGTA, CREBZF, USP53, ITM2B, RPL11, WDR5B, CENPQ, BRF2, GDF11, ACTB, RANBP3, CDKN2AIP, FOCAD, ZNF512, TMEM254, STK16, IFT70B, DCAKD, SCOC, LTB4R, RER1, UBQLN2, CSRNP2, RNF6, MED12, CNBP, HLA-A, RRP15, ZNF441, ERCC8, STAM, RPS27A, CD84, SBDS
Column: 41467_2020_16217_MOESM10_ESM.xlsx-CD4_positive_module-Unnamed_5
Caption: analyzed cell populations. As demonstrated in Fig. 5a, Supplementary Fig. 3a, and Supplementary Data **7**  Supplementary Data 7

Genes (232): BCKDK, TCTN2, FGFR1OP2, UBE2T, MPI, ARAP1, HAUS3, NHERF1, ABCA2, PYGB, KPNA1, ZNF581, NUP214, MLXIP, TTLL3, IL6ST, MKNK1, DPH6, DR1, TOR2A, MYBBP1A, SPRYD3, OST4, PTS, MARK2, TARBP2, CD96, PRCC, CHERP, NUCB1, KDM3B, RFLNB, SPDYE1, FOXH1, CD37, OPA3, ACAT1, FAM131A, CTSK, PLEKHG2, PTAR1, PCNX3, NIPSNAP1, C6orf62, ARPC4, ZGPAT, LPIN1, UNC119, AGER, CARNS1, NEU1, FBXO42, MYLIP, LRRC37A2, ST6GAL1, TTLL5, CPSF7, ORMDL1, KLHL5, GTF3A, PBX4, CERK, RAB5A, RSL1D1, RCHY1, SH3BGRL3, PALS1, PLXNA3, PIGT, PPFIA1, TNFRSF25, OTUB1, RCSD1, RNF24, CTDSP1, USP39, HSPA5, IPCEF1, CS, PIP4K2C, ATG13, THADA, GALT, P3H1, SMCHD1, SPRYD4, ABCD2, FBXO44, ZHX2, UBAP2L, SGSH, SRRM2, NDEL1, MINDY2, SMAGP, NRBP1, MINK1, PSMA6, FOXK2, PCED1B, ITGAL, TNFRSF10A, BSG, PTPRJ, DESI1, EP300, PRPF3, ARAF, NDUFS2, CDKN2D, NSMCE3, IRF2BPL, LOC102724428, TNRC6B, KEAP1, PACS1, KARS1, ZNF567, TBC1D9B, FKRP, EFR3A, ATR, CSNK2A2, RBM25, RNF126, SLC43A3, SH3KBP1, HACL1, WDR7, TRAPPC6A, LAMTOR5, SDCBP, CACNB1, MAP4K1, PRPS1, SARM1, PSMB5, INPP5D, ZDHHC5, TMED4, ZNF57, RNF166, NOMO3, LY6E, UBE2G1, NUDT3, TAP1, TMEM63A, MAP4K2, RASSF2, MARCHF6, MED21, RUVBL1, RAB3IP, CEP20, R3HDM4, PARP6, PAK2, MKLN1, AKR7A2, INSIG2, MRPL13, NDRG3, CMTR1, PRPF31, HNRNPM, ZNF420, ANGEL1, MAP3K11, PCGF5, HKDC1, ARHGDIA, SUMF2, TTC4, USP9X, PDE12, TRIM62, TRMT2A, CASC3, FOXJ2, SREK1, USP36, MARF1, ATF6B, RSRC2, N4BP2, DUSP6, GON4L, CSNK2A1, C1orf52, AKNA, ANKRD36B, HMGXB3, LMNA, GTPBP1, CCND2, ERP27, MICU2, SP110, STOML2, DCAF8, KMT2D, SRGAP2, PLP2, KMT2A, MRPL38, TUBE1, GGA1, WASF2, PPA1, GATAD2B, TTC19, APOBEC3C, SZRD1, ASB8, SNRPA, ATP5PF, RALGDS, B3GAT3, RAB1B, TNFAIP2, SIPA1L1, TMEM80, ZNF74, RAB8A, NOL6, MOV10, MAP2K5, MED29, URM1, PIGB, VSIG1
Column: 41467_2020_16217_MOESM10_ESM.xlsx-CD4_positive_module-Unnamed_6
Caption: analyzed cell populations. As demonstrated in Fig. 5a, Supplementary Fig. 3a, and Supplementary Data **7**  Supplementary Data 7

Genes (146): GNPTG, PPM1G, ACAP1, C2orf68, TBC1D13, SCAMP2, TSPO, COG8, CCS, GSKIP, RREB1, CLU, PML, SSR2, CD52, SLC25A39, FLAD1, PEF1, AGO2, PSMB3, TNFSF8, OSTF1, P2RY8, ATP1A1, TMEM35B, MRPL10, AK1, SCAMP3, NAPA, RNF185, CD48, BCL2L1, TARS2, LPAR6, SFXN3, TAPBP, TRIM73, CERKL, VPS35L, IRGQ, RFK, CISH, KYAT1, TPP1, TEX261, PSMA1, SERPINB9, YWHAE, STRADB, RPS27L, DNAJC16, SLC35A4, FKBP5, ADA2, WTAP, FAR1, SEC61A1, TOM1, RBM6, PHAF1, RNPS1, POLRMT, GNAS, VANGL1, PRKCB, TUBGCP2, RHOH, PARP8, POLR2A, MRPS26, RNF4, RCBTB2, XYLT2, NOAZFP, PIAS3, PSD4, HSPA13, EXOC7, GIT1, TBC1D25, SLC48A1, POM121, AGO1, ATP6V0C, CD4, CTSB, ATF7, FOXN3, GORASP2, TRIM13, EMC10, PEBP1, OGDH, SMG9, POLR3E, ARNT, CLEC2B, USP24, H2AZ1, TACO1, HIVEP3, CENPT, CYFIP2, ABI3, ICAM2, RAD23A, OTUD5, COPZ1, CES2, KPNA6, ZNF155, TMEM70, SMG5, ALKBH3, LDOC1, LYPLA1, TMBIM6, CALM3, BRD4, FMN1, KLF7, F13A1, NONO, ARHGAP1, ATXN7, TMEM265, ZCCHC7, ZNF827, SEC31A, MRPL49, NAA20, ATP6V0A1, NLRP1, LETMD1, ULK3, SERPINA1, SETD1B, CCT2, MAGT1, NLRC5, TM9SF4, CHP1, IL10RA, UBE2G2, OXA1L, SBNO1
Column: 41467_2020_16217_MOESM10_ESM.xlsx-CD4_positive_module-Unnamed_7
Caption: analyzed cell populations. As demonstrated in Fig. 5a, Supplementary Fig. 3a, and Supplementary Data **7**  Supplementary Data 7

Genes (129): CYTIP, SRGN, SESTD1, HMGN4, MSN, VSIR, DIP2A, GAB3, CLK4, COX7B, NT5C3A, SELENOF, PRRC1, ELK1, VCAN, SLITRK4, TMEM273, RPAP1, B2M, FTO, NBR1, ZC3H14, ST6GALNAC6, GALNT6, RPS25, GHITM, WDR27, WASHC1, LTBP4, MFN1, PNPLA6, GYPC, IBTK, THEMIS2, TAF8, GLO1, EHD1, HCFC1, APH1A, PSKH1, HID1, NCOA4, LRRC8C, SREK1IP1, NR4A1, LIMD2, CDK16, OSBPL9, LIG3, RNF38, TAP2, LZTFL1, RPS29, BAIAP2, SAMSN1, ASCC2, H6PD, ZNF319, SYT11, TVP23B, EIF2S3, BHLHE40, FARS2, WWP2, TMEM94, ELMOD3, PTCD2, CCT6A, ARPC5, RPLP2, FCGRT, ZNF613, GTF2H1, ARCN1, AGFG2, NUCLEOLIN, RPGR, CUX1, VPS52, KDELR1, PDE4A, SRCAP, KDM6B, COASY, ELF4, ATP6V1G1, IL2RB, RNF25, SIAE, FBXL20, RPS8, SF3B3, SF3B6, CRY1, VDAC3, DBNDD1, RHOT2, REEP4, F11R, ZNF649, RPS16, HCAR2, PGAM1, OSBPL2, RPL36, WIPF1, PYGO2, SUV39H1, MPV17L2, IKZF3, ETNK1, SH2D3A, SLC43A1, MYO1C, CD68, TPT1, TIGD1, RPS28, MAGOHB, CTSA, VBP1, LRBA, TES, NPLOC4, EEF1B2, SSH3, RARA, BAZ2A, C1orf159
Column: 41467_2020_16217_MOESM10_ESM.xlsx-CD4_positive_module-Unnamed_8
Caption: analyzed cell populations. As demonstrated in Fig. 5a, Supplementary Fig. 3a, and Supplementary Data **7**  Supplementary Data 7

Genes (42): ZGPAT, SP2, NCOA3, H4C5, SIK2, LY6E, URM1, DENND1C, ANK3, MAGT1, DIAPH1, GIGYF1, C2orf68, TNRC6B, FOXN3, ETV6, CNN2, RNF149, CCDC144A, H2BC5, SGF29, RAD23A, UBAP2L, FXYD5, OST4, PCIF1, CBX5, NEU1, UBAP1, FBLN5, RNPS1, COX6C, GPSM3, SP110, PCED1B, GPR22, LRRC8C, SNX27, ATP6AP2, INF2, LDLRAP1, LAPTM5
Column: 41467_2020_16217_MOESM10_ESM.xlsx-CD8_positive_module-Gene_names_in_modules_determined_by_WGCNA_in_CD8_Tcells_of_ZIKV-infected_patients
Caption: analyzed cell populations. As demonstrated in Fig. 5a, Supplementary Fig. 3a, and Supplementary Data **7**  Supplementary Data 7

Genes (33): ZNF92, RGS1, HADHA, FBXL5, PSTPIP1, AMD1, DUSP1, FCGR3A, SDHA, ACTB, CD247, VCP, DDX5, RPL4, CCDC47, NUCLEOLIN, TSC22D3, CEP78, EEF1A1, RAP1B, ZNF844, SETX, ZAP70, BTAF1, CDC37, EIF4G2, HLA-B, KLRK1, HLA-F, CHLSN, CPVL, HSD17B7, ZNF766
Column: 41467_2020_16217_MOESM10_ESM.xlsx-CD8_positive_module-Unnamed_1
Caption: analyzed cell populations. As demonstrated in Fig. 5a, Supplementary Fig. 3a, and Supplementary Data **7**  Supplementary Data 7

Genes (27): TAPBP, H2BC8, RRP15, FKBP1A, SSR1, CNOT9, CDC42, GYPC, SAFB, CAP1, FKBP5, UBE2V1, RREB1, IRF2, FAM50A, PSME3, LSM12, EIF4A1, NUCKS1, NDUFS2, RPL17-C18orf32, CD3E, PLP2, H2BC4, SF3B4, EIF5A, H4C3
Column: 41467_2020_16217_MOESM10_ESM.xlsx-CD8_positive_module-Unnamed_2
Caption: analyzed cell populations. As demonstrated in Fig. 5a, Supplementary Fig. 3a, and Supplementary Data **7**  Supplementary Data 7

Genes (24): HSPA5, IFI30, CD14, ANAPC5, PPP3CA, MARCHF6, RBM3, MATR3, RAB5B, PXN, LIMD2, AGPAT1, C6orf62, PLBD1, CST3, VAMP2, SH3BGRL3, SCAMP2, PRR13, SLC3A2, MS4A6A, TAP1, PGAM1, COXFA4
Column: 41467_2020_16217_MOESM10_ESM.xlsx-CD8_positive_module-Unnamed_3
Caption: analyzed cell populations. As demonstrated in Fig. 5a, Supplementary Fig. 3a, and Supplementary Data **7**  Supplementary Data 7

Genes (20): PTP4A1, ABI3, TPM3, UBL5, MAPRE2, RPL39, RFLNB, SRCAP, NOPCHAP1, ARHGDIA, TTC31, SF1, CS, TUBA1A, RPL27, USP33, PLEKHB1, PPP1R11, UBQLN2, C1orf56
Column: 41467_2020_16217_MOESM10_ESM.xlsx-CD8_positive_module-Unnamed_4
Caption: analyzed cell populations. As demonstrated in Fig. 5a, Supplementary Fig. 3a, and Supplementary Data **7**  Supplementary Data 7

Genes (25): CD69, MKNK2, CXCL8, ITFG1, KLF6, IRF2BP2, IFIT2, CUL4A, HNRNPA1, H1-4, FOS, H3-3A, HNRNPA2B1, ATP6V1H, YPEL5, SNRK, CD164, HLA-A, DDX3X, GDI1, BET1L, VAV1, PGK1, EIF4A2, CLK1
Column: 41467_2020_16217_MOESM10_ESM.xlsx-CD8_positive_module-Unnamed_5
Caption: analyzed cell populations. As demonstrated in Fig. 5a, Supplementary Fig. 3a, and Supplementary Data **7**  Supplementary Data 7

Genes (22): GPM6B, UBE2N, FCMR, OXA1L, C1orf162, ETNK1, RPS21, UPK3BL1, ZNF331, H1-3, CSNK2A2, ARAF, C5orf22, CD52, COTL1, PWP2, METAP1, CASP2, GATAD2B, RASA4, NOL4L, TNFSF8
Column: 41467_2020_16217_MOESM10_ESM.xlsx-CD8_positive_module-Unnamed_6
Caption: analyzed cell populations. As demonstrated in Fig. 5a, Supplementary Fig. 3a, and Supplementary Data **7**  Supplementary Data 7

Genes (427): TMCC3, SLC2A1, INIP, GUCD1, GANAB, CD52, STING1, SNRPD2, WDR24, ATP5PF, ITM2B, DHX57, MSN, QSOX1, MYO7B, TPM4, HNRNPK, CSTF2T, TBL3, SH3PXD2A, PTPN2, GALNT11, SLC20A1, KIF5B, PSMB1, VDAC2, C18orf32, SELENOH, DYM, C2orf69, RNASET2, ACTR3, FTH1, CTSS, RNF4, NDUFS2, PABPC1, PDK1, ARHGEF1, PNPLA2, EEFSEC, LGALS2, CYP2S1, TMEM120A, ENTPD4, SSBP1, RAP2C, ATAD3B, STIM1, ZNF274, OPRL1, GRN, OGDH, GNPTG, RHOT2, SERPINA1, CNPPD1, CSPP1, ZNF319, ATF7, ATP6V0C, UBE2F, LILRB1, THOC2, SNRNP27, SMPDL3A, SNRPG, PKD1, DLAT, RUNX3, CDH23, TMED7, ELMO2, LFNG, TMEM138, NCF2, PDK2, FGD2, GPR183, NDUFS6, MTMR14, SCRN1, PIDD1, GARRE1, MVP, MCUB, EHD1, RAB6A, RNF207, PLAGL1, ALOX5, MORF4L1, BSG, PILRA, TFEB, GPBP1, SLC37A4, PPP1R11, COX5A, ARL4C, PRCP, ITGB2, PEDS1, UBE2E3, UBIAD1, NDFIP1, HHEX, NDUFB2, SETD1B, ARHGDIA, CD37, RELL2, C5AR1, TPP1, KRABD4, MAGED2, ARHGDIB, ABCC5, PROSER1, HLA-E, DENND4B, DEGS1, PML, STRIP1, PTBP1, CRKL, RNF135, LPP, AGO1, DENND1C, MDN1, TUT1, FLT3, GNL3L, LY6E, PKN1, HINT1, HPS1, SLC17A5, SKIC8, RNF13, RHOC, NSMCE1, SET, HSPA5, RPUSD1, CAMTA2, OSTC, ADGRE5, USP36, RASGEF1B, MYDGF, WSB1, MARCKSL1, HPS4, HMGN3, FASTKD5, VAMP2, DPAGT1, PTPRC, RAB11A, NECAP1, YTHDF3, RGS1, AP1M1, LRRC8D, HK3, EIF4A1, SUB1, DTX2, RNASEK, SIDT2, ABHD2, BCL2L11, ATOSB, CTSL, LONP2, PPP6R3, UBE4B, CDKN1C, STAT6, MAN2B2, VPS18, ANXA5, SLC39A9, SLC26A6, ELOVL1, SLC7A7, STXBP2, SHKBP1, TEP1, NAP1L1, EEF2, GDI1, WDR11, HRH2, CISD1, TMEM39B, SLC46A3, SFXN5, PTGES3, CD69, SLC8B1, ABITRAM, AMPD2, CD68, ITGAX, EIF1, GPI, SLC29A1, HLA-F, PIK3CG, RBM23, HLA-DRA, PIK3IP1, RASA3, SCAMP4, ITM2C, NIPSNAP3A, ATP5MC3, ASAH1, PSMA7, RPS21, TOR1A, MYADM, HLA-G, TAPBP, IDE, ATXN7L3B, SH2B3, BPGM, NUCB1, SGK1, SKP1, POLE, GTF3A, OAS2, DICER1, PYGL, RASSF5, CNPY3, MNDA, RPS6KB2, DHX34, CALHM2, NLRP12, RBX1, THAP4, CPVL, TRAF5, NDUFB8, IL1B, PIP5K1C, LMAN2, ZNF384, BCAT1, VEZF1, PLD2, LILRA5, GIMAP8, UBA2, CRLF3, SELPLG, USP20, RGS2, AMMECR1L, DIP2B, PCNX3, MS4A7, COTL1, GNA13, ALKBH5, DNASE2, MYO10, ARF1, BIN2, B2M, LRMDA, GPN2, OGG1, GEMIN4, CSNK1G1, COG2, IRF2BP2, TESC, PCBP1, PIP5K1A, OXR1, ATP6V0B, MON2, RALB, HYCC1, ADA, UBE2L6, ZNF592, GSTK1, CDC123, NLE1, KRAS, DIP2A, FCGR3A, ZFAND5, FGD6, ZNF142, FERMT3, P2RX1, EIF2S3, AP1B1, FBXL15, MBD5, TMBIM6, EMP3, LMF2, SLC11A1, MSR1, KCNN4, PRR13, PLEC, OTUB1, GMCL1, TOLLIP, CHMP7, SLC1A4, HMGB1, CD44, CD164, MDH1, INSIG1, NCOA2, ZFHX3, PTGDR2, PPP2CA, STX16, CHTF8, SPINT2, PIP4K2B, ANXA1, MKNK1, ZNF394, YIPF1, CNP, TM9SF2, LHFPL6, EIF4A3, ITGA5, SGK3, STXBP5, RNF149, RXRA, CHMP1B, XRCC1, PRRC2A, ARRDC1, LYN, FCSK, SEC11C, MOB3A, ANXA2, SRSF6, HIGD1A, CS, NIPA2, SARAF, CCDC85B, PHB1, CALM2, SHC1, ILF2, CDKN1A, FCER1G, GTF3C2, ERP29, HYCC2, SUGP2, GPS2, RUBCN, C1orf159, PTPN18, MTMR3, PIGT, RNF11, FGR, GLUD1, ZFP36, FLOT1, PTBP3, CMTM7, FOS, TUBB4B, TRIM8, HLA-DMB, MLLT1, RNF24, PDLIM7, PSMB6, URM1, GALNT4, THOC3, SIPA1L3, UNC119, WDR37, NDUFV2, GSR, HLA-DRB1, ADGRE1, GORASP1, CTDSP1, CORO7, GHITM, POLR2E, SAP18, SLC20A2, TARDBP, NUP93, LRRC25, FECH, GPS1, MAP2K5, CDC42EP4, CLK1, MRPL10, USB1, MAST3, WARS1, DR1, NAMPT, PDE8A
Column: 41467_2020_16217_MOESM10_ESM.xlsx-mDC_positive_module-Gene_names_in_modules_determined_by_WGCNA_in_mDCs_of_ZIKV-infected_patients
Caption: analyzed cell populations. As demonstrated in Fig. 5a, Supplementary Fig. 3a, and Supplementary Data **7**  Supplementary Data 7

Genes (374): COPG2, ABHD16A, NOD1, UQCRQ, PREP, CLEC4F, NECAB3, CORO1A, SUFU, PPP2R1A, RPL11, MBD6, DPH1, PSME2, RPL38, LTBP4, EWSR1, FCGR2A, ATF6B, TRIM62, B4GALT1, WDR1, FBLN1, TSPAN14, ADD2, CLASRP, CYP4F22, RMC1, NUAK2, COX4I1, DVL2, COX6C, MYLK, SLC5A10, SORD, GGACT, TBCD, COL9A2, ELL, NID1, PSMB8, ZKSCAN1, BET1L, MTSS1, ACSS2, LDB1, MMP17, PPP2R5A, DHTKD1, KRT10, FCER1A, ASB6, RANBP10, NPTN, HMGB2, P2RY2, TTL, NR1H2, HEG1, VAMP8, ANKRD27, CTSD, RAB11FIP4, RHOF, APOBEC3C, COPS4, DBI, H2AZ1, KNDC1, GPR20, SLC25A6, LCP1, C3, PLCXD1, SLC9A1, ACTA2, RHOA, GOLM1, AP5S1, TMEM167B, SLC2A11, ANGEL1, SLC35D1, CRAMP1, SLC29A3, NEK6, TADA1, NLRP1, MAPK7, STX11, EML2, HES4, LDAH, FCGBP, CASP5, SIAE, PSMA6, RELT, KCNE1, HERC6, ACTB, SEZ6L, PES1, CKB, RGS19, STK36, SCARB2, ZNF703, PIGS, SHFL, LPCAT2, DXO, FAM219B, ZNF526, P3H1, RPL36AL, ARL5A, ATXN7L1, USP21, TMBIM1, TBC1D25, LY6G5B, ALDH2, VAT1, GLMP, TCF7L2, SART1, NDC1, MED16, ANO10, HSPE1, NFAM1, POTEE, MS4A6A, FAM8A1, WBP2, TMEM102, RPH3A, BICRAL, CCDC24, OSGIN1, TENT2, PIK3CA, PARK7, STX3, CACNA2D3, CHST7, SPHK2, MYO1G, NICN1, RPP25, PANK4, THOC5, HLA-B, CDA, SLC25A26, GGT1, POLM, TPM3, SIGLEC5, C1orf216, CPM, URB2, RRP9, KICS2, RPL18A, FLNA, C2, ALDH18A1, MAP3K7CL, MEGF8, JMJD8, RPS16, TALDO1, FHL3, CEP95, SLITRK4, ZC3H10, SPATA20, RPL7, PVR, RPL28, LGALS3BP, PATL1, SCAMP3, S100A4, DUSP7, UEVLD, VPS45, IL10RA, TRAPPC10, SRP14, FBXO42, DPYSL2, ARHGEF3, BRD2, YWHAB, LILRB2, USP49, CSGALNACT2, GPR108, PYCR2, SMAP1, RAB4B, PYGB, NFKBIA, GGA3, ATG13, TMED7-TICAM2, GTF3C6, GRK6, PFKFB4, TNFAIP1, PROSER3, MAP3K11, BRD3OS, NDUFB10, RBM8A, ZNF202, PIM1, CEP164, CHTF18, PSMB3, TCIRG1, PDLIM5, TRIM14, ZNF408, SLMAP, SYNGR2, CRYZ, SMG9, PHAF1, ALDH1B1, SLC43A2, ARMC7, NHEJ1, CUL7, SLC46A2, SLC48A1, SLC41A3, RPLP2, ZBTB4, CD33, TPST2, CENPT, TBXAS1, GRB2, ARAP3, PRKD2, RBM47, SIGLEC10, AUP1, CHRAC1, RFC5, CYCS, JAML, IQCN, RPS6, SLC25A44, GRINA, SRSF7, EPOR, PPM1H, USF1, RTN4, PGAP2, CKAP4, SYT17, NEURL1, EXOC8, MICAL1, ANKRD17, BUD13, ARL4A, TUBA1B, TMUB2, C1orf198, TBC1D10B, COA7, FOXP1, ADAM10, RTTN, GIMAP6, SLC25A40, GHDC, BEGAIN, RPS3A, SLC44A2, SCYL1, RPL3, ATP5MJ, NDUFA1, GYS1, C11orf24, INTS5, SAMM50, ACTR2, FUT4, MIEN1, RNGTT, ATP5PB, LDLRAD3, GPA33, PPP6C, TMSB4X, SLC46A1, JMJD7, ACO2, HYI, TSEN2, NHSL2, PPIB, SPPL2B, MS4A14, TCTN1, FTO, ACO1, CPTP, JUNB, GSTO1, MMEL1, MLC1, CLK3, SYVN1, FBXW11, VENTX, RPL34, RPS9, TMTC1, NECTIN1, TACC3, SRSF3, DAG1, MUS81, PTGS1, TIRAP, RNF103, RNF25, TPI1, FIP1L1, FNIP1, IL15RA, SNAPC2, SMAD1, MYL6, CDCA4, SARM1, BAG6, PPME1, E2F4, NPHP4, CHSY1, CFL1, LRP1, TMCC1, RUSF1, CDC27, BBLN, PAG1, REL, TMEM268, RPS11, USP13, NUP50, MARS2, TRIB3, PDK4, GUCY1B1, BCL7B, YBX3, FLYWCH1, NSMF, HSPA9, ELMOD3
Column: 41467_2020_16217_MOESM10_ESM.xlsx-mDC_positive_module-Unnamed_1
Caption: analyzed cell populations. As demonstrated in Fig. 5a, Supplementary Fig. 3a, and Supplementary Data **7**  Supplementary Data 7

Genes (315): EMILIN2, CYFIP2, MYO1E, POU2F2, CX3CR1, TPD52, PSMB5, ALDH3B1, DNAJC9, RAB10, SERTAD2, LARP4B, PBDC1, SULF2, SRRM2, BTN3A3, ESYT1, NME6, FAM53B, LAMTOR5, GATAD2A, UBAP2L, ANPEP, SBDS, EIF4B, VBP1, RANBP3, UQCRH, RUBCNL, MZB1, CTDSPL2, KARS1, KDM7A, TPMT, HIKESHI, WWP2, ZNF514, CALCOCO1, COPS3, CD63, NOSIP, IAH1, TMEM161A, UAP1, ARMC1, DNTTIP2, SP2, PHF12, IL16, IRF5, ST3GAL4, MAPKAPK3, MAPRE2, TRAPPC3, HLTF, TIMM17A, ACBD3, UGCG, BLVRB, THUMPD1, PBRM1, FCF1, BCCIP, TRA2B, TXN, TXNDC9, SIRT2, EPN1, ARHGAP26, HNRNPU, RBKS, WDR4, CPSF4, JCHAIN, QDPR, MOB1B, IGBP1, FUNDC1, SMAP2, CNOT2, DNPEP, ST6GAL1, SEMA4A, MGRN1, TRIM21, WASF2, MYL6B, FNTA, ECH1, SSU72, SUMF2, DNAAF10, KAT8, SRSF2, CIC, LEO1, SURF1, SUSD6, SEMA4D, ACADM, PCNT, TMEM192, EAF2, EIF2S1, RBM42, MOB1A, GMPR2, TRMT6, ZNF253, MMRN1, CLK2, APOBR, AXL, SEPTIN7, FAM20C, SLC38A2, IBTK, MAT2A, RNF139, PSMD7, PPBP, TADA3, LRPAP1, STRN4, SLC39A13, GATD3, SFXN3, LAIR1, C2CD3, EAPP, LTB, AFF1, RNLS, SUSD3, SLC25A33, TLE3, TFEC, ARHGAP5, PRF1, LMNA, ZFP82, CBLL1, MBD3, SPTBN1, MACROH2A1, STN1, DNASE1L1, BAZ2B, KDM2B, DAD1, TICAM1, CYP51A1, PHF5A, G6PC3, SERINC3, NBR1, ATP23, DNAAF2, TBCB, RDH11, HNRNPR, BLMH, MED12L, CDC5L, ANKRD52, RAF1, MMADHC, TMEM208, SRCAP, PLPPR2, PAOX, C10orf105, QRICH1, MAP4K2, SH3BP2, CCSER1, METTL23, FGFRL1, CTSZ, PCDH12, RRP12, HEMK1, NUBP1, PPP4R3B, TUSC2, LTN1, CCDC74A, TEN1, YWHAH, EI24, SLAMF7, RIPOR2, EIF5, CEBPD, ADGRE3, RGCC, TSPAN2, GOLGA8A, TRAPPC11, RIOK3, RAB5C, RPS6KA1, TXNDC17, KCNK17, SVIL, SLC35A1, COA3, SMIM26, PPP1R14A, METTL14, ZYX, COPA, RCSD1, NUMB, KMT5B, RAD51C, CUEDC2, NCKAP1L, NT5C3B, EIF2AK2, DYNLL1, RHEX, QPCT, NCOA5, PSMD14, AP1G1, SRSF10, CPSF3, PRKCSH, PDF, BTN2A2, NADK, LDHA, TICAM2, TRUB2, MRPL14, POP5, PIK3AP1, SLC30A9, IFT27, BIN1, VASN, HENMT1, SEL1L3, XBP1, ALG14, RNF20, PAQR3, FOSL2, VPS53, FARS2, SASH3, IDS, DTYMK, BBX, SKIC3, CHCHD3, MYH9, MAPK1IP1L, SNX18, HACL1, TMED1, UGDH, LOC102724594, TMC8, ACAT1, NUBPL, ALOX5AP, DDX1, ANXA6, BCL2A1, PLEKHM1, GPM6B, FRAT2, ZNF254, NEMF, CDK16, BIK, PSMC2, FLOT2, MX1, EGLN3, LASP1, FBXW7, BTLA, ZNF559, PMAIP1, INKA2, HEXA, SRP19, LPGAT1, LTA4H, LRP1B, HSF1, ANAPC7, GZMH, HSPB1, SCCPDH, S100A12, UBQLN2, BRAT1, ZEB1, PLEKHO2, ANTKMT, LGMN, OGFR, ALG12, CCNC, CCT8, TMEM231, SELL, MAP4, VHL, DAZAP2, TP53I11
Column: 41467_2020_16217_MOESM10_ESM.xlsx-mDC_positive_module-Unnamed_2
Caption: analyzed cell populations. As demonstrated in Fig. 5a, Supplementary Fig. 3a, and Supplementary Data **7**  Supplementary Data 7

Genes (319): LTAP1, PIAS3, PSMA3, TNKS2, HNRNPLL, KMT2D, NPIPB5, LST1, SP1, PLXNA2, SMOX, EVI2B, RNF41, GRPEL1, RAB7A, MTERF2, ZER1, BRIX1, MPEG1, LEPROT, PSME3, GOSR2, TNFRSF1A, EEF1A1, ITPA, GLUL, TMEM179B, ERGIC1, FLI1, BLTP3A, ATP6V1B2, ECHDC1, CD99, FBXO38, PARP6, NRBP1, MIF4GD, PWWP2A, TRAPPC6A, CFD, CTNNBL1, KLF4, GRK2, SSH2, RAB1B, DPEP2, CYBB, GNAI2, ILRUN, PLK2, ATP6V0D1, RBPJ, AKAP17A, ZNF800, PELI1, NAGA, SIGLEC14, CDC42SE1, JTB, AGTRAP, ACTR1A, KLF2, KLF10, BLOC1S2, CLEC7A, NBEAL2, DPF2, YBX1, PTGS2, HPCAL1, HECTD1, EDF1, CYB5R3, SLC43A3, SRC, CORO2A, HERC2, CD300LF, EMC3, EAF1, LAPTM5, LY86, CD36, CD4, EMSY, PITPNM1, DEDD2, IL2RG, SMDT1, PYGO2, OSGEP, SEC24C, SEC24A, PRXL2B, GPBAR1, UBE2O, COMMD3, NFKBIZ, RNPS1, DELE1, BAZ2A, JAK3, ABI3, TSC22D2, DNHD1, TUBB6, GSN, POLR2G, WDR5, MFSD11, PPP1R17, MAP2K3, KIAA0232, AP5B1, PRKAB1, LPXN, FKBP1A, GPR65, CEP112, PAFAH2, NOL4L, MAP1S, METAP2, TRPC4AP, COLGALT1, IDO1, MRPL13, TMEM131L, RARA, PRKCI, ARRB1, ZMIZ1, ZNF207, CES1, CFAP20, TTYH3, FTCDNL1, MRTFA, AP2A1, SNX20, ALMS1, AARSD1, CDC16, GOLGA4, POLR3GL, GOLM2, ITGB7, SCN9A, PLPBP, SEC16A, CAPZA1, PNRC2, ALDOA, HMOX1, THOC7, UBE2D3, CD46, RSPH3, CYTH4, VPS51, PAPSS2, ZNF296, RAB5IF, CMTR1, RHOG, MIDN, DNTTIP1, PSMB7, DENND1B, SLC2A6, PPM1N, PIK3CD, AP2S1, STAT5A, PREX1, CLIC2, GABARAPL2, SRGAP2, GAB1, RANBP6, SCP2, POMP, HM13, IFI27, TM9SF4, OPN3, VSIR, SP110, STK40, MTDH, SAMD9L, ATXN2L, GAK, TIPARP, RPF1, ZC3H3, FBLN2, ALS2, SNRPE, STOML2, IRAK3, TRMT10C, ARF4, TAP1, GNS, GMIP, NCKAP5L, RNF144B, MORF4L2, ABCC3, CDC42EP3, RAB34, MED22, PDE4A, OAS3, MYL12B, GPSM3, NCOA4, WDTC1, ADI1, RPL12, LAMTOR2, PHF8, OSM, PEF1, MYO15B, CNPY2, MFSD1, MTCL2, ARGLU1, SERP1, ARAF, DENND3, ABI2, UQCRC2, PNPLA6, PHACTR1, SCIMP, CHST15, PNMA1, NGLY1, SPN, RCBTB2, PTTG1IP, THEMIS2, DUSP6, RNF10, FMC1-LUC7L2, LGALS9, CXCL16, BCOR, TIMM50, ID1, PDCD6IP, ANP32A, CST3, PPP3CC, FDPS, MYO1F, RAB8A, PPA1, REEP4, FRY, FYB1, MRPL51, CD300E, NFATC3, RIN1, YIF1B, RB1, SMARCB1, SNX1, DNAJB9, CPEB4, IGSF6, CPSF1, PRR5L, CD72, EIF4G2, C6orf62, SEC24B, TGOLN2, CELF2, CCR2, TAF6, PSAP, SGTA, DAPP1, GTF2H1, TRIM27, SLC24A4, CXCL8, UBA6, ADAM28, CCNH, SLC2A3, CAPN1, RPL23, YPEL2, EIF4EBP2, ITGAL, GOLGA8N, MED24, OTULINL, NR4A1, KCNAB2, OXA1L, PTPN23, ANXA11, DNAJB1, TFE3, GTPBP1, MRPS23, PSMA1, PLD3, NOPCHAP1, SECTM1, CREB1, CSF1R
Column: 41467_2020_16217_MOESM10_ESM.xlsx-mDC_positive_module-Unnamed_3
Caption: analyzed cell populations. As demonstrated in Fig. 5a, Supplementary Fig. 3a, and Supplementary Data **7**  Supplementary Data 7

Genes (315): SAP130, SCAF4, MFN2, FIS1, CALCOCO2, ATF4, ZNG1B, TMEM156, CSF3R, CCNB2, CRTC2, PCM1, MRPL38, MYD88, PDCD6, ADGRE2, GARS1, UBASH3B, ATP5MC1, S100A9, ATP6AP2, PAK2, ARHGAP1, TNFRSF1B, APEX1, EIF5A, DCTN1, BCLAF1, CAVIN3, GAS6, ABHD14B, HNRNPA2B1, SIPA1L1, LILRB3, PEX2, ARSA, NHERF1, ERAP1, ARID3B, KIAA0513, FPGS, CLCN7, CSTF2, SLC16A3, NUP42, CBL, CTPS1, HMGA1, FOXJ2, ENG, POP4, NUDC, ATXN2, NXF1, ODC1, LRP10, SH2D3C, C5AR2, KIAA0319L, MRPL28, XYLT1, IRF1, ZNFX1, HCK, KLF12, NFX1, METTL9, ITGA4, DOK3, SRPRA, APAF1, CAMSAP1, TAF9, JMJD1C, RAD23A, UHMK1, STK10, STUB1, TMEM205, TBC1D2, SLC19A1, ACADVL, GPX1, DDX17, LATS1, MRPS7, QTRT1, NFKBID, EXOC7, PECAM1, RTN3, MRPL48, FCHSD1, TMEM273, CSF2RA, CRTC1, DCAF13, CALM1, TIMM13, TTC13, PLP2, PRPF31, MLEC, COPG1, P2RX5, ARAP1, SPI1, NOP58, CDC50A, TOP2B, DPP9, AURKAIP1, TUBB, AKR7A2, BUD23, PSMD6, PDPK1, EXOSC7, TRAPPC9, TNFAIP2, IFT20, SH3BGRL3, ZFP36L1, PIAS1, PSMB9, BRD4, CTC1, SLC35A4, MON1B, USP39, GTF3C5, WAPL, LRR1, HSD17B10, NOL6, P2RY1, TXLNA, NADSYN1, HMOX2, LSM5, ZBTB7B, NOTCH1, RC3H1, SKIC2, WAS, TMEM70, MYO19, NOTCH2, FLII, MCOLN2, RAVER1, KATNB1, PDIA6, NFKB1, SDSL, ACVR1B, ADSL, CTSB, RGS3, GLS, GAA, WNK1, SUPT20H, TFIP11, CHMP4A, IRF2, RNF26, VCP, TREX1, RAB5B, ACLY, CHPF2, NEDD9, RHBDD2, MKLN1, GORASP2, ANKRD36B, NOP16, HPS5, AHCTF1, NDST1, USP42, DNMBP, ARPC4, AP3M1, CDK17, UCP2, FES, ZNF689, DAPK1, MOV10, PNN, SLC35E2B, ETS2, MMGT1, TOR1AIP1, JMJD7-PLA2G4B, UROD, TOR2A, ITPK1, HAL, TXNIP, GADD45GIP1, ELK1, CD163, NUP188, GSTM1, INPP5K, HCFC1, JUN, VPS35, MEA1, RIN3, KDELR1, EPS15, NHP2, PSMC3, ARHGAP4, S100A8, TMEM127, CUX1, LYPLA2, PSMD1, MIDEAS, EBNA1BP2, PPP2R5D, POLR2A, CHMP2A, RNASE2, KLF7, TSC2, ARNT, PPP6R1, NDUFB6, RHBDF2, NOAZFP, IQGAP2, RAB4A, USP11, ELF4, USF3, HDAC3, HIBCH, UTP6, DDIT4, RTF2, PIEZO1, TCTA, CBFA2T3, SNRPD1, MED12, MCCC1, DNAJC15, TRIAP1, TBC1D10A, CST7, NT5C2, USP5, CSNK2A1, SGSM2, TAP2, ARHGAP15, ANO8, LPCAT3, PGGHG, SUPT5H, PRDX5, FKBP2, MYLIP, CROCC2, SLC6A6, PQBP1, SLC25A43, DARS1, KCNE3, INTS1, IL21R, MCOLN1, TAX1BP3, NAGK, TBCC, CRELD2, SYMPK, ACAA2, DST, LAT2, SF3B4, DDX39B, BST2, WDHD1, RAD54L2, RANBP1, MED29, SIRPB2, PON2, SNRNP200, TMEM175, AP1G2, TMED9, ZDHHC20, H1-3, MAU2, MECP2, RNF141, SLFN5, POLRMT, EOLA1, SNX27, FABP5, FAM110A, TTLL3, UCHL3, PPP2R3C, PTPMT1, NME1-NME2
Column: 41467_2020_16217_MOESM10_ESM.xlsx-mDC_positive_module-Unnamed_4
Caption: analyzed cell populations. As demonstrated in Fig. 5a, Supplementary Fig. 3a, and Supplementary Data **7**  Supplementary Data 7

Genes (98): ZNF764, NFATC1, ATXN2, TNFRSF1B, FOXJ2, FGR, MYADM, RAB11B, AKNA, CALCOCO1, AHNAK, AAK1, RPS27A, NAA60, ZC3H12A, PRKCSH, MTMR11, EEF1G, SMARCC2, CORO7, CFL1, NHERF1, PLAGL2, OTUD5, LZTR1, RPL14, MIER2, RPSA, TMEM107, PRMT2IP, GPBAR1, MYO1F, RNF126, ATP6V0C, UNC13D, IL16, SPNS1, RPL41, PDE4A, GDI1, SLC12A6, LAMTOR2, R3HDM4, VAMP2, SLC17A9, UBQLN2, UBTD1, RPS20, CLN6, SEC24C, LILRA5, TRIM8, ESYT1, CIITA, LASP1, RAB5B, ITGAX, PLEC, MED15, EEF1B2, ANKMY1, MGRN1, GPSM3, EIF5, GRK2, PITPNM1, CUX1, TNFAIP2, ZMIZ2, SIRPB2, ARHGAP27, ABHD14B, CCNI, TMEM176A, SCAP, MAP1S, SRCAP, RAB7A, SLC43A2, TMEM184B, KHSRP, ZBTB7B, RAD23A, ZNF296, NCKAP5L, PROSER1, VAT1, C12orf57, GPR35, NFKBIA, ATF7, GGA1, SRGAP2, COTL1, RASA4B, SRGAP1, PML, AP5B1
Column: 41467_2020_16217_MOESM10_ESM.xlsx-mono_positive_module-Gene_names_in_modules_determined_by_WGCNA_in_monocytes_of_ZIKV-infected_patients
Caption: analyzed cell populations. As demonstrated in Fig. 5a, Supplementary Fig. 3a, and Supplementary Data **7**  Supplementary Data 7

Genes (80): TBC1D10B, SH2B2, TFEB, QRICH1, P2RX7, CTDSP1, COBLL1, HYOU1, HS1BP3, ACKR3, CAPN1, DEDD2, ANGEL1, SF3A2, ESAM, CAPS, SPDYE2, ZBED3, NCAPD2, POLM, SRRM2, MPEG1, DAGLA, GRINA, PLEKHM1, TTYH2, GPC4, RIN3, ZNF384, HLA-DPA1, CACNB4, ADGRE5, HGS, MYLK3, NDEL1, CATSPER2, BCORL1, DCAF5, ADA2, PCIF1, PLK2, STAR, ZNF444, HNRNPA1L2, PLAGL1, SEMA4A, AGFG2, LIMD2, SPTBN5, ALG12, C1orf162, PNPLA2, DDX17, RNF24, SIPA1L3, LDLRAD3, INTS5, LIMS2, RHOT2, SEC24B, LHFPL4, SNAI3, ZFP36L1, DELE1, NCKIPSD, TMC8, AGPAT1, CLK1, RPLP2, PLCG1, GORASP2, PHLDB1, MOB3B, DPYSL2, GOLGA8N, SLC19A1, NKIRAS2, TUBA8, SNRPA, RASGRP4
Column: 41467_2020_16217_MOESM10_ESM.xlsx-mono_positive_module-Unnamed_1
Caption: analyzed cell populations. As demonstrated in Fig. 5a, Supplementary Fig. 3a, and Supplementary Data **7**  Supplementary Data 7

Genes (94): ZYX, LILRA6, AP4B1, ZHX1, DNTTIP2, IL10, PPP3CA, DCPS, CCDC47, KLHL2, HBP1, JKAMP, HMGA1, RAB6A, CFAP20, DDIAS, SPI1, ARL4A, TMEM70, ZNF337, TMEM208, PIGN, ALOX5AP, CD4, EIF4G2, LILRB1, ACTR2, PLP2, MSMO1, CCDC9B, STAT6, MAP3K11, ZNF875, LTB4R, COPB2, NDUFS2, TSPAN14, PHF12, NUDT19, EPN1, TVP23B, CHCHD1, NSF, GLE1, NR4A1, LILRB3, VSIR, CZIB, HMBS, CNN2, HSF1, ZNF184, ZNF268, EVI2B, TTC5, DOK3, CDKN1A, RMI1, SLC35A1, TTYH3, GABPA, NAGA, PXN, ERMARD, TIMM22, EEF1A1, CPSF3, ITPRIP, HIBADH, CTSW, LSS, KDM5A, RIN1, ATF6B, ST3GAL6, ZDHHC4, SF3B4, EAPP, RUVBL1, BCAT1, ZNF622, GALNT7, FLOT2, GNB5, GPKOW, USB1, UMPS, ARAP1, GRN, MCTP2, CEP152, MMUT, DIAPH1, EMC7
Column: 41467_2020_16217_MOESM10_ESM.xlsx-mono_positive_module-Unnamed_2
Caption: analyzed cell populations. As demonstrated in Fig. 5a, Supplementary Fig. 3a, and Supplementary Data **7**  Supplementary Data 7

Genes (64): RPL10, RPL37A, CORO1A, RPL36A, SELPLG, PNPLA6, CD37, UNC119, MRTFA, LAPTM5, NFAM1, TSC2, EEF2, LTBR, BRD2, TPP1, BAZ2A, TCIRG1, PAN3, REEP4, RAB1B, MYCL, RPS11, RPL27, LILRB2, RGS19, DENND1C, CYP2S1, RPL12, RPL19, ARRDC3, RPL37, ATF4, TPT1, FXYD5, RPS3, PABPC1, RPL13, PLPPR2, RPL18A, MAP4K2, RPL13A, PNP, AP1B1, SH3BGRL3, RPL28, RPL27A, BST2, RPL4, TAPBP, SYNGR2, RPL23A, EMC10, IL10RA, CDC42EP2, CLASRP, MINK1, CRTC1, CENPT, RPL5, SF1, POLR2A, DNM2, LILRA1
Column: 41467_2020_16217_MOESM10_ESM.xlsx-mono_positive_module-Unnamed_3
Caption: analyzed cell populations. As demonstrated in Fig. 5a, Supplementary Fig. 3a, and Supplementary Data **7**  Supplementary Data 7

Genes (65): RPS21, SERPINA1, LMAN2L, GTPBP4, HAL, IFI35, UBAP2L, KLF10, AP2A1, ANKRD13A, LENG8, TRIM52, PPT1, IFIT1, RPS16, TPM1, FHL3, ZSCAN26, GAA, ALG1, RGS2, ARID5A, ACTB, GANAB, DDX39B, MUTYH, KLHL12, IDH1, WAS, CD52, HCFC1, TBK1, LRP1, JUNB, PLIN2, BCOR, TRAPPC3, RPS13, SCAF4, POP4, TRAFD1, SEC22C, INTS1, EIPR1, CSF1R, PACS1, PRKRA, TPM3, ZNF595, FBXO3, PPP2CA, PDCD6, ADA, STK24, FOLR3, RFK, IRF5, NFIC, ULK3, PCNX3, RIT1, MSN, BKGD, ARMCX6, PPP2R1B
Column: 41467_2020_16217_MOESM10_ESM.xlsx-mono_positive_module-Unnamed_4
Caption: analyzed cell populations. As demonstrated in Fig. 5a, Supplementary Fig. 3a, and Supplementary Data **7**  Supplementary Data 7

Genes (61): ARHGAP17, HNRNPA1L3, ARAF, ADAR, ANPEP, DENND5B, CASS4, PSME3, PID1, ATXN2L, SLC27A1, ZFP36, TMEM176B, ERGIC1, SLC2A6, RARA, PIP4K2B, EIF4EBP2, BET1L, SRSF6, MYH9, KMT2D, GK5, ANKRD52, PRAM1, PIEZO1, BCL3, CYTIP, ITGA4, CDK16, ACCS, EIF4A3, NPIPB5, CSF3R, CD74, RNF10, PPM1H, MAPK7, MED25, PPP1R15A, SCAMP2, PLEKHO2, EDC4, PPP6R1, LIMD1, LMO7, CIC, CASC3, SUSD6, SP2, ZC3H3, SRC, FOSB, FKBP8, RAB11FIP1, CASP2, CCDC144A, RCBTB2, ARSA, ATP6V0A1, PEDS1
Column: 41467_2020_16217_MOESM10_ESM.xlsx-mono_positive_module-Unnamed_5
Caption: analyzed cell populations. As demonstrated in Fig. 5a, Supplementary Fig. 3a, and Supplementary Data **7**  Supplementary Data 7

Paper: PMC7229207 (part 2 of 8)
